Paper: PMC12607008
Source: Rummagene, which extracts columns of genes from supplementary tables. Genes are given as human symbols even where the study used another organism, and not in the table's order.

Column: 12964_2025_Article_2484.nxml-Table_2-Modification
Genes (11): CD36, VDAC2, PKM, GSDMD, OGG1, HMGB1, GAPDH, PDP1, MYD88, STING1, STAT1
